Paper: PMC5652847
Gene lists read by software from the paper's tables and supplementary files (Rummagene). Names were converted to human gene symbols, whatever the organism studied; row order is not kept.

Column: oncotarget-08-78163.nxml--Gene
Caption: at promoter sites is believed to contribute to tumorigenesis by silencing tumor suppressor genes **1**  The hypermethylated genes in melanomaLINE-1CLDN11TERT, MGMT,KIT, TNF, MITFRASSF6,RASSF10GPX3MMP-9SYNPO2CDKN1CLXNWFDC1, SYK,QPCT, PCSK,MFAP2,ASC/PYCARDC/PYCARDCol11A1SOCS1ZFYVE28, ZBTB47, etcCaspase 8CDH1MGMTRAR-b2CIITA-PIVSOCS2TNFRSF10C (DcR1/2)TPM1TIMP3CDKN2ADPPIVFRZBSOCS3THBS1TM
Genes (18): CDH1, CDKN1C, CDKN2A, CLDN11, FRZB, GPX3, LXN, MGMT, MMP9, PYCARD, RASSF10, SOCS1, SOCS2, SOCS3, SYNPO2, THBS1, TIMP3, TPM1
